Paper: PMC5589654
Source: Rummagene, which extracts columns of genes from supplementary tables. Genes are given as human symbols even where the study used another organism, and not in the table's order.

Column: oncotarget-08-55216-s002.docx-0-Gene
Caption: folate and one carbon metabolism were selected to be sequenced by next generation sequencing (**Supplementary Table 2**)
Genes (23): AHCY ALDH1L1 AMD1 BHMT BHMT2 CBS CHKA CTH DHFR DNMT1 DNMT3A DNMT3B FOLH1 FOLR1 FOLR2 FOLR3 FPGS FTCD GAMT GART GGH GNMT MAT1A

Column: oncotarget-08-55216-s002.docx-1-Gene
Caption: folate and one carbon metabolism were selected to be sequenced by next generation sequencing (**Supplementary Table 2**)
Genes (23): MAT2A MGMT MMUT MTHFD1 MTHFD2 MTHFR MTHFS MTR MTRR NAT1 NAT2 NNMT PEMT PRMT1 PRMT2 PRMT5 RNMT SARDH SHMT1 SLC19A1 TCN2 TRDMT1 TYMS

Column: oncotarget-08-55216-s003.xlsx-Common_SNPs-Gene
Caption: and 213 controls. We identified 386 common SNPs (MAF > 0.05) in those genes (**Supplementary Table 4**)
Genes (46): AHCY ALDH1L1 AMD1 BHMT BHMT2 CBS CHKA CTH DHFR DNMT1 DNMT3A DNMT3B FOLH1 FOLR1 FOLR2 FOLR3 FPGS FTCD GAMT GART GGH GNMT MAT1A MAT2A MGMT MMUT MTHFD1 MTHFD2 MTHFR MTHFS MTR MTRR NAT1 NAT2 NNMT PEMT PRMT1 PRMT2 PRMT5 RNMT SARDH SHMT1 SLC19A1 TCN2 TRDMT1 TYMS
